Paper: PMC5159906
Source: Rummagene, which extracts columns of genes from supplementary tables. Genes are given as human symbols even where the study used another organism, and not in the table's order.

Column: srep39297.nxml--Gene_Symbol
Caption: Limma method identified a total of 815 DEGs: of these, 5**2**  Differentially expressed genes (DEGs): Down-regulated genesHSP90B3PEEF1AL7SLC25A26PGAM4PPP1R12AC12orf8TMED10PAMY1AAMY1BHLA-DMAPEG3TFRCIKZF3LOC644907RBM11RCAN1MPPE1CPNE1
Genes (14): RBM11, PGAM4, IKZF3, RCAN1, HLA-DMA, AMY1A, ERP29, SLC25A26, MPPE1, AMY1B, PPP1R12A, CPNE1, PEG3, TFRC
